Paper: PMC11829812
Source: Rummagene, which extracts columns of genes from supplementary tables. Genes are given as human symbols even where the study used another organism, and not in the table's order.

Column: v1.xml-Table_3-Nearby_gene
Genes (22): CLIP1, EHBP1, HSD17B12, EPB41L4B, AGBL4, CCDC171, POC5, CADM2, RMC1, SLC39A8, PRKN, GIPR, LRFN2, NT5C2, SBK1, TMEM160, ILRUN, ELAVL4, ADCY9, RPTOR, RARB, RABEP1

Column: v1.xml-Table_5-Nearby_gene
Genes (11): UQCC1, FGFR4, MACROD1, HOXC9, IQCN, HOXC8, KLF13, RFX7, PPARG, FAM13A, SMAD6

Column: v1.xml-Table_7-Gene
Genes (23): ERBB4, TFAP2B, LNX2, CADM1, PAX2, FPGT-TNNI3K, LRP1B, UQCC1, HSD17B12, PMAIP1, IQCN, G2E3, PRKD1, KLF13, NOVA1, FAIM2, ELAVL4, TMEM160, NRXN3, HOXC9, GPR139, HIF1AN, COBLL1
